Paper: PMC11638835
Gene lists read by software from the paper's tables and supplementary files (Rummagene). Names were converted to human gene symbols, whatever the organism studied; row order is not kept.

Column: mmc1.pdf-2-Target; mmc2.pdf-14-Target
Genes (7): GAPDH, KLF4, LIN28A, NANOG, RLBP1, RPL27, UBE3B
